Paper: PMC12465832 (part 2 of 3)
Gene lists read by software from the paper's tables and supplementary files (Rummagene). Names were converted to human gene symbols, whatever the organism studied; row order is not kept.

Column: 40659_2025_642_MOESM6_ESM.xlsx-Table9_Comparison_H_and_L_P-NO-Unnamed_8
Genes (305): GNL3L, DRC10, CACNB3, AZI2, FAM91A1, EXO1, FZD3, ZKSCAN8, PSIP1, THUMPD1, QKI, TARS1, STAT2, OBSL1, RPL30, APPL1, TIPE3, CUL7, KCTD11, YTHDF2, IRS1, ZNF608, SUOX, PFKFB2, SPAST, ANAPC11, ATXN7L3B, ERGIC1, SOX9, TBC1D23, CD82, RPL10, MTUS1, RNF123, UBR1, ZNF24, AGFG1, ARHGEF26, BLMH, AHCYL1, RALBP1, NISCH, RPL13, LTBR, IKBKE, UTP20, RPS10, C1orf226, TOX4, SNRK, FAM174A, KLHL11, MAML3, DTNB, EXT1, LDLRAP1, PAX8, ZFYVE16, OSBPL1A, CDK18, ABHD14A, IHH, GLS, HINT3, CDC50B, PHF14, UBA6, SDC3, PLEKHA6, AXIN2, CDC73, ALG13, SMC1A, GRN, GNAO1, CNST, LZTS2, KCNH2, RARS1, DLGAP4, MLLT3, ARMCX4, ENAH, TUBA4A, PLEKHG5, LGALSL, SPEG, CERS6, DDOST, RPS7, HP1BP3, TSTD1, PSPC1, SOX4, SH3BGRL2, SLC44A4, CGGBP1, EEF1G, PAFAH1B1, NEIL2, SUCLG1, H1-4, LARS1, LRIG1, MDC1, POGK, RAB13, MAGOH, RPLP0, CLDN2, EZR, SMAD7, RAB3B, ARMH4, SLC35F6, ALPL, ARAP2, TTC7B, PSMB8, MAPK6, SNRPE, INTU, GPATCH2, MRS2, OSBPL3, RANBP2, RWDD4, HSPG2, EIF1AD, FAM168B, ST14, CYB561, TMEM115, RAI2, NUMA1, AQR, CDC5L, SUPT16H, SPOPL, GTPBP10, GIT1, LRPPRC, TCEA1, MAPK8IP1, RPL29, TOMM70, GTF2E2, TMED9, PAWR, RPL8, MACF1, UBAP2, SMC3, CDC42SE1, EMP2, SNTA1, CCDC170, HSP90B1, WNT7A, PDHX, ZDHHC24, ASAP3, RABEP2, GDI2, ASF1A, WEE1, FBXW4, EFNA5, RAB7B, CRIP2, RPL7A, RPL3, TGM2, MPC2, COL15A1, PPP1R9B, EIF3J, AOX1, GALNT2, IRF2BP2, DNAAF2, RPL6, ATRX, NUDCD3, HSPB8, LAMB2, SMO, NCOA4, ATAD1, FAM177A1, RPS5, SEC11C, NEURL1B, DEPTOR, FARSB, MAP3K2, EEA1, SF3B2, LAPTM5, RBM41, NUP107, ELF3, EPCAM, PUS10, PLBD1, TSPAN7, DLD, RPS19, MTSS2, KDM3A, RNF44, CPNE2, ZFC3H1, PPAT, PPIB, SNX22, ITPKB, H4C6, PDHA1, NRIP1, RPL28, LMNA, RFK, CCT4, GAN, TNFRSF11A, GLRX, SLC25A13, RAD50, RPS20, LPGAT1, TMEM132A, MTMR9, RPS3, H2BC21, SP3, CRYL1, NAA20, ENTREP1, FBXL14, APBA1, QSER1, KRT7, DCAF8, PSMC2, PNN, CADPS, MACROH2A2, SLC16A11, MED13, RIMOC1, SF3B3, TMEM98, SDC1, TCTN1, PDCD6IP, STAG1, BCOR, RPS6, ZC3H15, CLASP2, ESR1, CMTM6, CEBPA, RPL4, TIAM2, PCDH7, RDX, PITHD1, CSNK2A1, RIOK2, PIP4K2B, EIF4A2, RPRD1B, RPL32, KCTD3, COPS7B, LNPEP, UGDH, RBCK1, SMPD2, JOSD1, WASHC4, RPL17, ZBTB41, RPS8, EI24, EGR1, AGPS, CLIP4, PGK2, CALB2, DYNLL2, MAT2A, SNAP29, LEMD2, PTK7, RPL18, MT1A, SLC34A2, COL6A2, UNC5CL, TAF2, CAPZA1, MEMO1

Column: 40659_2025_642_MOESM6_ESM.xlsx-Table9_Comparison_H_and_L_P-NO-Unnamed_11
Genes (431): ACSF2, TMEM41B, CCDC3, DTHD1, AKAP12, SCMH1, PREP, ZMYND12, RNF125, GABARAPL1, PHLDA1, SMIM13, HIPK1, TNS2, GTF2F2, SNX24, MRPS28, EIF5A, NSUN3, KIF14, SDCBP, MANF, NOP56, HABP4, TRAM1, AJUBA, RBBP7, ATRN, FBN1, BRIX1, ACTA2, PRPF40A, PTBP3, ATP1A1, NDUFS2, ESR2, GNG11, TBC1D32, GNL1, SRSF9, RNPEP, GPR180, EIF2B2, E2F7, USP31, HROB, ZFAND3, YWHAH, UBE2I, ZNF326, CENPC, BCKDHB, CPSF6, CRYBG1, STXBP4, ELAC2, TMEM184C, CAMK2D, TRMT10C, RRP8, SLC36A4, CDK14, BTG1, PBDC1, ACTR1A, CCND3, LRRC42, H1-6, KATNBL1, MRPL9, TRIO, MEX3A, BRD10, PSMD1, CCNC, MRPS24, NDUFS4, DNA2, NDUFV2, VPS54, PRR13, PON2, PSMC3IP, IGFBP5, NBEAL1, RRAD, UTP18, STX7, FKBP15, KIF22, EIF3A, PTGR1, TMEM245, CEP85, HOXB5, LUM, GCN1, GEMIN4, SSRP1, TIMM17A, H2AZ2, ZC3HC1, MINAR2, TYW5, HSPA14, ANTXR1, FBXL4, IPO11, FOSL2, CACHD1, KLHL5, TCP1, PDK1, SNTB2, CENPQ, SLC26A4, ARGLU1, RRP12, MAP3K5, PKP1, SH3BGRL3, DPYSL2, CCNH, MAGT1, POLR2C, PDSS1, IARS2, PDK4, PSMA5, ERCC6, SNRPA1, C4A, ANKRD40, DENND5A, BAG2, PIEZO2, SPIN4, TSNAX, MRPS25, TLE4, BLOC1S6, DHDDS, TPCN1, NIPSNAP3A, SPTSSA, AKAP9, TXNDC5, RPP30, IFT27, NUCLEOLIN, RPS4X, PDSS2, RMND5A, MTR, ESPL1, MTHFD2L, PDK2, ARHGAP24, PSMD6, CRYBG3, ADIPOR1, TUFM, MFAP5, SQOR, LSM3, RAP1GDS1, DUSP16, ANGEL2, XRCC2, GPN1, GNL3, NR1D2, WDR12, RPS29, RPL34, ATP6V0E1, CCDC12, RAD54B, DHX58, LRP2, MRPS14, MTBP, RCL1, XPR1, TRPM7, FBXO32, PSMB3, PSMC6, MOSPD1, SYTL4, PROSER2, DCUN1D5, PRIM2, DRG1, ELMO3, E2F1, ZGRF1, CENPA, RPIA, DBT, MPHOSPH6, MNT, NSL1, CCDC112, STT3B, IFNG, RETREG2, RBPMS, NTAQ1, RUNX1T1, TMEM106B, KLF9, GCSH, LMNB1, FOXO4, SHROOM1, ZDHHC21, PTMS, RND3, HNRNPD, PEX3, TNK2, CUL9, AP3S1, PNP, RMDN3, TFE3, RPL9, PMF1, WSB1, PPP2R5D, TUBGCP5, MRPS16, ZFHX2, LTV1, MAOB, DROSHA, MAPRE2, SPC25, DR1, PPP1R21, MET, USP13, RMI2, TNXB, RAB35, CCT7, SKA3, CUL5, PPA1, KNSTRN, AKR1B1, NAPG, MRPS5, PABPN1, SLC40A1, ZRANB2, CHP1, DACH1, RPL37A, LMO4, WDTC1, RPL39, TMEM243, PSMA1, ATP2B4, TIPIN, LAMA4, AHDC1, PGM5, RPS6KA1, YPEL5, RPL24, SNTB1, NUDCD1, RRS1, GFM1, RPL26, RGS2, EIF2S2, SLC17A5, FOXRED1, ASXL1, GNS, ACTG2, PROB1, DYNLT3, DMD, SCCPDH, PRDX1, EBP, AKT3, SFXN3, SLC25A4, SPRING1, RNF181, CFAP418, INPP1, NDUFA9, KLF12, LCP1, CEP57, STMP1, SYNGR1, RARG, CNKSR1, PLAA, FANCM, TCTA, CDKN2AIP, NEIL3, ETNK2, CABLES1, HSD17B10, GRIPAP1, CCDC77, SLC15A2, GUCY1A1, MXD3, GSTCD, EIF3F, RARRES1, TAX1BP1, PRRC2C, YBX1, STK26, TMX1, RASSF8, RAPGEF3, GORASP1, PEBP1, E2F2, STOML2, PPP3CB, STK39, NUP210, EIF2AK2, HNRNPA3, SLC30A5, SAMTOR, CHD1, RPL26L1, SRXN1, RPS12, MZT1, MAL2, VTI1B, EIF3M, MTX1, SPAG7, ZRANB3, UBTD1, SLC7A3, CAV2, FNBP1L, PPP4R2, DLAT, ACAD9, NFKB1, SNAPC3, TIMM50, PRDM4, MRPS30, PIP4K2A, HIVEP2, HNRNPA0, HSD11B2, SENP7, LRP10, NUDCD2, RORC, MSH2, EIF4E3, ZNF532, PSMD3, MTO1, POLR2H, FOS, RFX3, PCCA, AIMP1, ACAD11, VCL, TMEM33, PLBD2, NSMCE4A, COQ6, MDH1, CIAPIN1, RHOT1, ATG14, PAXBP1, MINPP1, GALNT7, KRTCAP2, SLC35G1, SF3B5, TMTC4, HECA, S100A14, HARS1, MGST1, AVEN, LSM8, NME2, CENPV, PI4K2A, ACTL6A, GTF2E1, MTCH2, ABAT, BDH1, RAB10, OTUD7B, RAB28, CGN, FBXO27, ATF1, RPS15A, CENPW, NES, MAPK3, ITPA, IFRD2, GPNMB, FBXO45, FTSJ3, CDKN2C, RABGAP1L, SLC6A2, MRPL16

Column: 40659_2025_642_MOESM6_ESM.xlsx-Table9_Comparison_H_and_L_P-NO-Unnamed_12
Genes (771): ALDH1L2, MAPK1IP1L, MCM4, SOX17, LACTB2, NARS1, YAP1, ZNF219, ERMN, GABARAP, RPF2, TBC1D9, MKLN1, STRAP, TSPAN1, ABTB3, ZYX, ALDOB, NPM1, MTMR10, POP5, LIN7C, PTPN23, MTAP, CTPS1, ZNF385A, SPAG17, ESRP1, PCLO, STYX, WT1, HINT1, IMPDH2, LRRC40, NIM1K, TPPP3, PHGDH, BBS1, OXCT1, AMOTL2, ANXA1, CARNMT1, TMEM64, WDR19, CCDC82, USP14, NID2, PPP2R5E, TSHZ1, PGK1, CAMK2N1, SLC25A32, RPS27, GIGYF1, GOT1, PER1, GRIN3A, CCDC146, GSTM2, CFAP298, MGAT3, STOX1, SPINT2, GNG4, KDM6B, RAB3IP, LRP3, SPA17, CREBL2, SMARCD2, DEGS1, XPO1, CHCHD6, GOT2, TENT5B, ETNK1, CFAP126, DNAJC9, AUTS2, KLHL14, RAB43, NPR1, CBFB, SYPL1, PTGER2, PFDN5, CBX7, EHD4, TRIM29, TXNIP, PCNA, THOC3, MARCKS, ZFP91, MMP26, SHISA2, TOP2B, FAM13A, TNS1, CFAP144, ANP32E, EXOC6B, KIF20A, SELENOK, CNOT9, FANCB, AMD1, CREB3L1, SELENOM, PKHD1L1, HEATR1, DIPK2A, XPNPEP1, ABCC1, EIF5B, CHP1, SF3B1, OTUD1, ITGB5, DNAH6, CCDC88C, UCK2, LRRK1, NENF, TC2N, LIMD1, PGAM1, MGLL, TMEM212, MMGT1, WWC2, ANK3, NMD3, ZNF704, FUCA1, MT3, UBE2N, KIF18B, HYDIN, ROCK1, SAT1, SMC2, ALDH1A2, AGAP3, ZMYND10, NOP16, GPHN, SYNPO, PCLAF, WDR49, RITA1, CENPF, HEY2, RPL31, CFAP52, FEM1B, B2M, ZNF652, EIF4E, PLK1, GALNT1, TAF15, LBR, GEN1, LRRC51, KHDRBS3, NCAPD2, EIF1AX, NDC80, LPL, LAPTM4B, SMC4, ANKRD29, RNF149, ARAP1, EFS, MYO1D, SMARCC1, PM20D2, NONO, ZFP36L1, CAVIN3, TTN, CCDC69, REST, GPX3, PDP2, MED14, HMGA1, HNRNPL, TEX9, DRC5, CD109, SMAD5, GSR, ARMC3, SSR2, LRRC58, JDP2, DLX5, TMBIM1, MAPK1, UBR3, SDAD1, MAK16, NTN4, PRR15, DNAL1, OSTF1, PDZD2, CHPF2, LRRC59, RRM1, USP53, SEMA3F, NUB1, CDC23, JHY, GARS1, IQSEC2, STRN, DRC7, SH3RF3, DBI, DTNA, BRIP1, HNRNPAB, NCBP1, CMTM5, POU2F1, SNRNP40, BARX2, SALL1, RBM25, DNAH7, UNC119, HDAC9, YPEL3, IFT57, PA2G4, NXPE1, ABCE1, YWHAZ, ARL6, FUNDC1, VMP1, TFRC, NCAPG, HFM1, HNRNPH2, CDK6, MCM6, HOXB2, HEG1, CCDC81, MARK1, STK10, ARF4, MYH9, HELLS, HIVEP1, SUV39H1, SOCS4, CAPSL, MNDA, KPNB1, KIFC1, PANK3, CTH, MSN, OGFOD1, AMER2, INAVA, ABTB1, YKT6, ERBB2, VWA3B, CHST1, CFAP221, PLD5, NUP58, SSH3, EIF2S1, VCP, SRSF1, SMS, DYNC2I1, NCALD, CSRP1, PLXNB1, CCNB1, DHX29, EFHC1, DLX6, FGD5, PRDX3, PAG1, RALB, LYPLA1, RSU1, DHFR, F3, DMXL2, TPT1, TEKT3, MTHFD2, TSR1, NDUFS1, DNAH1, PPP3CA, MMP7, SPINK2, CCNJ, GLUD1, S100A6, MKX, NLRC5, POMC, THAP12, DLX1, KCNIP3, DDX21, PLCB1, AK9, MSX2, TF, ERGIC3, TACSTD2, WDHD1, ECE1, TPD52, DNAI1, MYO9A, ZNF367, METAP2, POLA1, NME1, DBR1, CFAP45, CDS1, PCDH10, MAML2, AZIN1, SPAG8, TUBA1B, TOP2A, BCL2, RAPGEF5, ADO, HNRNPDL, RPF1, PEX6, CIMAP3, SNTN, LPAR3, NUP155, NUP54, ATAD2, SH2D4A, ZNF503, CA4, MLLT6, NUP160, SKA2, VWA3A, TYMS, RARA, GNA13, MGAT5, KIZ, DHX15, EIF2S3, SLC35A4, TP53INP2, CTSB, TUBB, HSPB1, SRPK1, SYNPO2, MED28, MOB1A, MREG, ITM2C, PRPF40B, DAW1, RNMT, WDR86, FBXO5, GOLM1, TRPM6, SLC16A9, JUN, ATP10A, PECR, NFYB, KIF11, LIX1L, PFN1, NT5DC1, LZTFL1, SENP3, EEF1E1, ANKRD66, PARP1, SELENOH, KIF5B, ENDOD1, DRC1, CKAP2L, DNAH11, IDE, DEPDC1B, DNAJB13, ULK4, NHLRC2, FRMPD3, BUB1, MCM5, NIP7, LUC7L3, FKBP4, SPATA17, POLE2, LRRC23, SPP1, RTL5, MYCBPAP, POLQ, CCNA2, HOXC4, ADH5, WDR43, ENKUR, ANP32B, FZD1, PAXIP1, DYNC2H1, PKP2, FAM120A, ZHX2, TOGARAM2, SERPING1, CA2, IFT74, GTF2A1, IGSF8, KIF21A, RRAGD, ATP5F1A, SASS6, BRWD3, GAS7, RERE, SLC46A2, P3H3, PNPT1, WBP11, RAD23B, TFAM, HIBCH, CHP2, RPS23, SLC26A7, SRSF3, PHTF1, HSPD1, SOX7, BCAS3, MUC1, NFKB2, MUC15, ATR, PINK1, CDK1, TMSB10, BUB1B, DNAAF6, MCMBP, BICD1, RALA, CFAP69, CFAP44, SHROOM3, S100A11, ARHGEF17, PPP1CC, GAB2, PPM1B, CALCOCO1, NDFIP2, NOC3L, NUP205, JMY, MINK1, RHOBTB3, CCNB2, ETF1, TDRD7, ANKFN1, DHX36, SLC25A11, TCF19, PKN2, ITPRIPL2, CST3, OTULIN, STIL, DNAH9, SEC62, MMS22L, PSMD7, IER3, CIMIP2B, CD63, SPAG16, MTHFD1, TCN2, ASPM, ZFP36L2, MTHFD1L, DNAH2, PDE12, MICOS10, CREG2, CCND2, RFC5, GAS2L2, B4GALNT2, NUFIP2, CAND1, RAD51, SNX4, SLC2A12, MTCL2, CAVIN2, TNFSF10, FAM216B, PLEKHG2, CFB, KIT, AASDHPPT, CAT, GATA6, RYBP, CNN3, KRT18, SLC25A5, MARVELD1, DESI2, TACC2, PRKAR2B, QSOX1, PLCL2, CFAP53, ESCO2, PAM, TMEM232, CCDC39, NDC1, SPRYD3, DNAH3, NDUFB4, CFAP91, BYSL, DDX5, MYO5B, PPIA, MAPK4, UBE2K, DYNLT2B, FMO1, JADE2, KPNA1, GAS2L3, PKHD1, CISD3, MAP3K19, ARHGAP11A, KBTBD8, PNRC1, NOPCHAP1, SPEF1, NRAS, SNRPF, FKBP3, RPA1, NCAPG2, IQCK, CNOT12, PHLDA3, NUCKS1, RAB6B, TMEM43, NRIP3, VAT1, SCAND1, LIN9, HSPA9, NOL4L, PRPF19, SGPP1, CKS2, PLEKHO2, ITGA3, BOD1L1, DUSP1, STX12, ZCCHC12, LMO2, CS, PAICS, CCDC180, ATP5MC3, MNS1, TBX2, RBP1, PTPRU, PCYOX1, PIM1, FDPS, DDR1, CAVIN1, MBNL3, ODAD4, MAD2L1, STC2, PARL, SETD7, BPNT2, YPEL1, KCNK12, AP1S3, H1-1, TRIM8, YPEL2, DNAJB4, CPSF2, EGLN3, SATB1, KCNH3, SPAG6, PRPS1, VAMP8, HPRT1, CDKN1A, NDRG4, HSPA8, PPP2R1B, SEPHS1, ARHGAP27, ANXA2, DNAJC27, GAS1, SSB, TDG, TAF1D, CAPRIN1, RRP15, PSMA2, GSTM3, RHOC, HSPA4, KRT82, HNRNPC, DNER, PIH1D2, PDIA5, PAK6, ZBTB47, POLD2, RCC1, IRAK1BP1, PRKCI, ATP5F1B, THRA, BTG2, NPY, CAPN6, HMGN5, DNAL4, MAP1A, RGS22, PUS7, TIMM8A, PRELP, MAOA, SLC15A3, RSPH3, OLFML3, ISOC1, SSX2IP, PPM1H, PHB2, TRAIP, WDR82, CYP27A1, MYOM3, MRPL35, PSMD14, RUMY1, ARL4D, GAREM2, VDAC2, SDHC, TEKT1, PGR, ALDH4A1, DCK, DLST, XPC, INTS2, PSAT1, SMAD3, NAMPT, ERCC6L, SGO1, RRBP1, RPL7L1, TTC7A, CATIP, TAOK1, CCDC102A, EPHX1, SSR3, MYO1C, ESF1, CUL1, G3BP1, CDC7, FAM81B, DDX39B, DSP, EPRS1, CTDSPL2, USF3, ARMC9, SGO2, ILF2, NUS1, IRX3, RCN1, CKS1B, RASSF9, GNAI2, SLC5A12, OTUD6B, SPAG1, CALCRL, DLGAP5, OVGP1, CSN2, TAPBP, CTSF, SLIT3, CELF1, FBXO28, DHRS7, KCTD12, CASP2, ASCC3, NCKAP5L, DNAH5, AKAP14, HSBP1, NHSL1, PHF24, SOD2, CXCL16, SELENON, CCT2, DBF4

Column: 40659_2025_642_MOESM8_ESM.xlsx-Table7_Metas_Top100_terms-Unnamed_1
Genes (731): EIF2B2, ARL1, GANAB, POLR2D, AMPD2, ARAP2, GOT2, NFKB1, PAFAH2, TMEM236, HEATR1, PDCD6IP, TCP1, ZNF217, LITAF, RWDD1, ETFRF1, LASP1, DDX5, NSD1, RABL2B, PRDX1, ZBTB37, ZIC5, DYRK3, BCL7A, ATP6V0E1, URB2, C17orf75, IL1B, VAV2, HMGA1, CXCL8, NFATC2IP, AGO1, PSKH1, LRRC37A2, NAB1, RRM1, SFT2D1, NOTCH1, ZNF704, NAA30, CHMP3, TASP1, CALU, NPM1, SLC52A2, SOCS5, USP3, GGA3, ITPR3, PLRG1, TMEM69, DOCK5, GRAMD2B, PRKACB, ARMC8, SIRT4, MALSU1, CCNE1, STX3, RSPRY1, MAPK9, RRM2, NEK6, ZNF644, AP1S1, LRIG3, SYNJ1, RNH1, SOCS2, TRIO, PHF10, TSR1, TCF4, TAB2, PGRMC1, ABCC1, NAA25, PBX2, ZNRF3, SP1, TRAF4, UBR3, RPS3A, PRSS22, AARS2, PSAP, DSC2, AUP1, DIAPH1, MLLT10, PEX11B, DNAJC27, RAPGEF4, TGOLN2, RBPJ, PDGFB, THBS1, COXFA4, ATG16L1, AP5Z1, CCND1, DHX57, SLC16A9, STK4, PHTF2, MRPL40, MFSD8, MAP2K7, GINS1, ZNF443, ELAC2, CUL5, BCL2, GTF3C5, CCDC88C, H2BC21, CPEB3, ARCN1, LDLRAP1, COPS5, ASXL1, NARF, NDFIP1, SYT1, ZYX, RABGGTB, RAB19, C2orf69, PPP2R2A, HNRNPM, CKAP5, PEX12, FERRY3, TADA2B, KCNJ14, RAB1A, FAH, DNAJC5, ATXN7, HDAC1, HERPUD1, CDKN2A, AURKAIP1, TUBB3, NR2C2, SAMD1, ENTPD6, TXLNA, STEAP3, BTBD10, KMT5B, TELO2, C19orf53, LAPTM4B, COIL, ZNF200, SLC10A7, AGO4, ATG9A, BCL2L12, SHISA5, SART3, SCAMP5, AHCYL2, VPS26A, PRICKLE2, RRP9, JAK1, ELP1, THAP12, TAF8, SLC25A12, SLC20A1, GALNT1, ZNF267, FLCN, GPAM, GLO1, RNF144B, PDLIM5, EIF4B, ARG2, TSC22D2, TMEM100, SRPRB, ABHD2, PEX14, UNC45A, PLEKHB1, SNX9, SYNPR, AK4, FNDC3A, GRPEL2, MARCKSL1, TRAK1, MARS2, PM20D2, CAP1, HSPA8, TUBA1C, MAP3K14, GORASP2, SMAD6, C6orf62, C11orf24, GNG5, MYO19, TBC1D14, RPS5, PTGER4, PARP16, RASSF2, STRADB, AP3M1, NOTCH2, PIK3R1, CRY2, EIF5B, KLHL40, DCP2, GPAA1, DPP8, YBX3, HMGA2, SLC39A14, NKAPD1, CFL2, RLIM, DVL3, ZBTB16, UBE3B, WDR1, TMED7, TUSC2, RBM6, C1orf21, MAGEA12, CD59, UFSP2, KAT2A, ACER2, RARS1, CCNG1, MMP14, EMILIN2, RNF38, CD2AP, CLNS1A, HEG1, ZNF417, ARIH1, POFUT3, TAF4, SURF4, ARID4B, TUBB4A, ILF2, CCNB2, KIAA1143, ZCCHC14, RPL27, HSPH1, ARHGAP12, VPS33B, STAT2, MAP3K1, EZH1, LIMD2, SRPK1, KPNA6, TKTL1, BCS1L, MTUS1, RFFL, RPL30, MED13L, NEMP1, SH3BP4, RNMT, BTF3, XYLT2, ITPR1, THEM6, RAVER1, ZNF622, UBE2Q2, THOP1, SLC9A6, SOWAHC, BSG, CRX, BAZ1B, PLD3, RNFT1, WASL, NAA20, ATP6V1F, DHX8, SYBU, E2F3, SNRPB2, RHD, E2F1, MPP1, CAMSAP1, ATP2B1, SGPL1, TTC1, COPS6, PPP6R2, PMPCA, HOXC8, MFN2, PPAN, ZBTB5, FYCO1, EFTUD2, IFT74, SOCS3, LANCL1, ATXN1, DUSP1, FNDC9, CPEB2, CRTC3, FASN, HMGCS1, AP2B1, CYP19A1, CDK1, B3GNT2, EPCIP, TNFRSF10B, RBFOX2, TNRC6B, H4C15, JARID2, RHOV, AGPAT5, GTF2E1, TNFRSF12A, EFHD2, POLL, IPO4, PRR5-ARHGAP8, KIFBP, U2SURP, TIMM13, DHFR, RACGAP1, BCCIP, ATG12, CDKAL1, ERAP1, ANKLE2, FAF1, ESPL1, MXD1, ASCC3, ZNF578, IGF1R, SLC35B2, H2BC12, PIP4P1, RAF1, TGFB1, SEMA4C, POU2AF1, MRPL12, POLE4, NCSTN, RASA1, TPM3, EIF3C, SYNJ2BP, NCOA3, PPT1, WNK3, FBXW2, REXO1, PA2G4, PLAUR, COP1, CARD10, RALA, RPS25, GOLGA4, CHEK1, EPHA4, MCF2L2, TRIM71, HAND1, SIRT1, C2orf42, YWHAQ, AFDN, YIF1B, PON2, VCL, ATXN7L3, PLAU, KLHDC8B, TRIM32, SNAPIN, ANKRD17, AURKB, KAT2B, HARS1, DYNC1LI2, RNF44, RHOT2, PXYLP1, MAGEA3, SUOX, RHEBL1, ACTA1, TRAPPC10, UBXN2B, IER3IP1, BTAF1, KMT2D, EPC1, PGM2L1, RHBDF2, DCAF17, DHX30, FBXO10, EDC4, RAD18, WDR6, STT3B, ARID3B, AFTPH, DCAF7, CCT8, LAMC1, ZNF367, IPO7, ERLIN2, CHUK, PYGL, BEX1, CDC20, SHOC2, SLC19A3, TUBGCP2, FZD9, TGFBR3, NR1I2, RIF1, ATP6V1G1, GATA3, PAFAH1B1, KLHDC2, RANBP2, ZNRD2, NUCB2, DHX37, GABPA, PLEKHA3, SLC5A6, SMARCAD1, ATG14, ASPNAT, CHTOP, RRP12, TNFAIP3, ACVR1B, GIT2, ZNF460, BCL2L11, POLR3D, GBF1, RIOX2, RAP2C, BTN3A3, PLAGL2, PDE4D, FMO4, GNA12, TMTC3, OGFR, KLC2, PHC3, WDR18, ADORA3, MCL1, UBAP2L, ZNF264, XPO1, ZC3H18, PRKAR1A, PPP1R15B, ONECUT2, DUS1L, MLLT6, HK1, AKAP11, CMTM4, MYO18A, RPA2, GSTP1, SDR42E1, CDC37L1, SLC12A7, SMAD7, OCRL, COLEC12, XTBD1, ANKIB1, ZFHX4, ATAD3A, SF3B3, UBE3C, CTDSPL, CAMK2D, CDC37, MRPL32, TRAM1, GRAMD1A, SQSTM1, HSPBP1, MACF1, PLEKHO1, MMS19, ZNF738, COL8A1, SALL3, RPLP1, MT-CO1, FARP1, BRAT1, FAM222B, ANGEL2, ATXN7L3B, ZFAND4, EGFR, SIK1, ALG2, ANKRD46, IGSF1, ARHGAP32, ZCCHC3, ZNF8, CPNE1, CYB561A3, KIF27, PACSIN3, AHCYL1, ROR1, E2F2, CSDE1, KIF5B, DYNLL2, DCTD, FTL, PPTC7, RPL9, MIB1, UTP14A, TECPR2, RASSF5, STXBP3, NARS1, MAGEA6, GRB2, NOL4L, IL13, DNAJB12, PLOD1, CCNT2, G3BP2, SNX6, SPTLC1, FLNA, CASP9, FADD, DTL, TSPAN3, GFOD1, SLC25A29, ATP13A3, YOD1, PRPF8, ERO1A, GAPDH, TMEM64, ATXN2L, CTPS1, USP47, SMURF1, DICER1, SOD2, DNA2, SZRD1, PSME3, DIABLO, ADIPOR2, SLC9A1, KRT7, MRPS2, PRR14L, PHACTR4, AMOTL1, SACK1G, IFNG, TAF15, USP31, MBD2, WIPI2, ALG3, PCK2, SLC11A2, WEE1, NHLRC3, EIF2AK1, HNRNPDL, ABHD17C, PDIK1L, MEF2D, UBAP2, TSLIG1, HNRNPUL1, FBXL20, EIF4G2, USP10, SNX16, ZBTB22, CBX5, USP38, AKAP8, SNRPC, EIF3K, TOMM34, HNRNPA2B1, THYN1, CDKN1A, ITGB3, NIPSNAP2, ZNF721, RRAS2, VPS26C, MED11, RNF168, LAMP2, UBE2R2, SNX17, NFKBIA, UBE2C, TMEM138, ATP5F1B, MYC, SMAD4, BZW1, HDAC2, MEPCE, SLC25A38, EFNB2, TOMM40L, NTHL1, PPP6C, RPS10, IPO5, ZFP28, IGDCC4, SEPTIN2, MINK1, FMNL3, BMPR2, SUN1, YTHDC1, PLAG1, PDE3B, CDV3, GTF3C2, TFB1M, TBC1D20, RAB40C, SLC19A1, MPG, SSRP1, SLAIN1, RABL2A, IKZF1, CIT, EARS2, NR6A1, DDX3Y, NMD3, NUP155, MSL3, CNOT8, TM9SF2, OPRL1, FPR1, TXLNG, SLC25A39, ANPEP, PRMT2IP, SLC35A4, SOCS1, PIK3R3, BTBD7, DENND6A, CCAR1, GPAT4, EEF1A1, FOXQ1, ECHDC1, OPA3, RPRD2, TNFSF9, PHLPP2, ATP6V1B2, ZNF275, SOX4, RCOR1, RAB11FIP4, PTGFRN, GAK, FAM43A, RPL3, CNOT7, RAB40B, ATP2A2, NUP160, KPNA3

Column: 40659_2025_642_MOESM8_ESM.xlsx-Table7_Metas_Top100_terms-Unnamed_2
Genes (569): NPTN, SETD1B, PLAUR, STT3B, GSG1, RPL27A, SNTB2, N4BP1, DNAJA1, EDC3, IPO7, TUBB2A, VPS33B, ZBTB10, MTHFR, FARP1, ATP13A3, DNAJC9, UBE3B, PDK4, RAB23, CPEB2, SMURF1, PLSCR4, SZRD1, RHBDF2, BCL2L11, TTC1, TTLL5, SULT1C4, HCFC2, MED11, IPO4, TAF4, DHX8, SH3PXD2A, DMPK, PPP2R5C, ENTPD1, PHACTR4, STXBP3, BSG, SIRT4, TXLNA, KLF4, UBE2Q1, EIF1, ATG9A, EFNB2, SSU72, CFAP91, NAA25, CCDC88C, WNT3A, FYCO1, GPRC5A, CKAP5, BFAR, TUBA1A, CXCL8, HSPBP1, CDK1, NHLRC3, TSR1, DIABLO, TELO2, ECHDC1, SEPTIN2, NFKBIA, EIF3C, SMAD7, RPL3, HMGA2, PLPBP, ERLIN2, ZNRF3, TUBB3, PHF10, GPAA1, PPP6C, MPG, C1orf21, PPA1, RABGGTB, PURA, DCTN1, HOXC8, MLLT6, HARS1, SLC52A2, DYRK1A, BAZ1B, SOCS2, CPNE1, MORC3, HDAC2, CTDSPL, SF3B3, FKBP1A, NBPF15, RBBP7, ZC3H18, ERAP1, SLC9A1, AHCYL2, CCND1, SLC25A29, CCNE1, DMTF1, ACTR2, UBE2R2, VWC2L, H2BC21, IPPK, ATP2B1, TM7SF3, RAB12, RPRD2, ATXN2L, PPIL1, RPRD1B, OPA3, UTP25, SF3A3, CNOT8, UBE2Q2, EFTUD2, SOWAHC, SCAMP5, ZFHX3, USP47, CDV3, EIF4G2, CDC37, CAAP1, RUNX2, STK33, RIMS3, FLCN, GGA3, SLC20A1, PLAG1, EIF2B2, PA2G4, SREK1, NAPG, RS1, SERPINE2, PPIG, SYNJ1, PSMD2, ASXL1, GTF2E1, RIOX2, PRPF8, GALNT1, ZNF460, CHORDC1, TKTL1, FZD6, SNRPC, ATP5F1B, PHKA1, CDADC1, RBM6, NR6A1, BAMBI, USP31, GOT2, FLNA, ZBTB33, LANCL1, ALG2, SH3BP4, GABPA, YIF1B, ASCC3, SOCS5, ARIH1, C2orf42, COLEC12, USP42, DVL3, RAE1, POFUT3, GATAD2B, NAA30, CCNB2, DOCK11, FCF1, HNRNPA2B1, YTHDC1, GLO1, CFLAR, CRK, CDK17, DENND6A, SNX9, GANAB, RPL27, DHX30, EDC4, KCNG3, G3BP2, EIF4B, RPS10, ZYX, NUP160, MEF2D, RSPRY1, PPP6R2, SRPRB, FADD, KCTD6, ATP6V0E2, FASN, PHTF2, CNOT7, DICER1, SUPT16H, LRIF1, BCCIP, XYLT2, HYCC2, AUP1, TGFBR3, PPAN, MYO5A, KLHL40, AADAT, MAPK9, MDM4, TMEM43, NTHL1, SLC25A39, PRDM4, MYO19, RWDD1, TRIM32, WNK3, ITGA5, SERPINB5, PYROXD1, MRPL40, ETFRF1, ASPNAT, SELENOT, RBPJ, POU2AF1, NSF, ZCCHC14, TRAM1, NMD3, ENTPD6, BTAF1, RACGAP1, LY6K, EAPP, AKAP17A, SNX6, YWHAQ, AURKAIP1, MEPCE, CRTC3, HNRNPDL, SPTLC1, PIK3R1, AGPAT5, VAV2, DNAJC27, TM9SF2, PDCD6IP, UBAP2, MINK1, UBXN2B, ALDH3B1, TGOLN2, SMAD6, RIF1, VCL, AHCYL1, PBX2, SHOC2, RPS5, GNAL, LUZP1, PHC3, MTFR1L, UTP14A, SLC19A1, SLC35A4, ANKLE2, NIN, AURKB, URB2, BAZ2A, TNFSF9, DDX5, DNAJC30, SND1, SRSF1, UFSP2, CDC123, AGO4, CYB561A3, MAP3K7, ALDH9A1, AP5Z1, TUBA1C, USP3, AFDN, NOL4L, PAFAH1B1, H2AC6, RRM1, CCT8, RPS25, RNF144B, MSL3, RRP9, KRAS, SGSH, EPHA4, AP3M1, GNAT1, VPS26A, RPS3, ALG3, GTF3C5, ZDHHC16, REXO1, MFN2, RPS3A, PLEKHB1, RAD21, PNISR, CCDC83, PDE3B, TFB1M, UBAP2L, SOCS3, ODF2L, NUFIP2, IGSF1, SQSTM1, HSPA8, DCTD, RARS1, TIMM13, RBBP6, JARID2, RIC1, XBP1, EGFR, TMEM100, ADORA3, EEF1A1, SNCG, ELAC2, PRMT2IP, HEATR1, TRIO, SLC39A14, LAMC1, CASP9, PYGL, KLC2, TBC1D9B, VEZT, RAB40B, KRT7, DNAJC5, LITAF, TASP1, TARBP2, BRAT1, CARD10, IFNG, DPP8, ELAPOR2, IER3IP1, GOLGA4, HUWE1, GRAMD2B, GRB2, PPP6R3, RAD23B, ITPR1, KIF5B, AKTIP, GPR180, NUP155, ATP2A2, PABIR1, ZBTB22, PPP1R11, KPNA2, RPS6KB1, OGT, RAB3IP, CCDC86, BTN3A3, THBS1, MTMR4, MPDU1, EPCIP, HNRNPM, TLK1, TMEM255A, STAU1, NIBAN2, GABRA2, WDR18, TMEM242, ZCCHC3, SLC25A38, BCL2, AXIN2, SHISA5, DHX37, SRPK1, PRKAR1A, ATG14, MBD2, TADA2B, KMT2D, TUBGCP2, JCAD, MRPS2, WNT4, PHLPP2, EIF5B, RNF217, TSPAN3, KIF23, UBE3C, CALU, KIFBP, MYC, SUN1, IPO5, ONECUT2, RNF168, CD180, PEX12, NAB1, CPOX, PTGER4, COPS8, RIOK3, GRAMD1A, CFAP45, REL, OIP5, SNX16, DDX23, GABARAPL1, C11orf24, BTF3, ZFHX4, PPARD, TUSC2, NFKB1, RPS24, SLC9A6, MPP1, TRAK1, COIL, CPEB3, EIF3K, COP1, CYP26B1, YWHAH, B3GNT2, WIPI2, OSBPL3, LAMP2, KPNA3, CHTOP, EIF2AK1, PSKH1, AP2A1, PLRG1, RPLP1, RFK, CDC25A, TLE4, DECR1, AGO1, MTMR3, CDC37L1, WDR6, HOXA3, PLEKHA1, IVNS1ABP, RSL1D1, RNF44, ARF4, TMEM69, VPS4A, EARS2, EZH1, SOS2, XTBD1, PDE4D, DCAF17, POLE4, IDH3A, DYRK3, COPS6, CAMK2D, UBFD1, MIB1, CDC42SE2, ARL2BP, ETV6, CSDE1, RAVER1, PON2, PEX14, VCF1, ARCN1, CCNT2, GBF1, GTF3C2, MYO5B, IFT74, RNH1, CD2AP, FBXL20, TECPR2, HSPH1, TBC1D20, SYNPR, ZNF622, CLNS1A, CAMSAP1, RPL9, ATXN7L3B, TRAF4, LRRC37A2, RNMT, SLC35B2, RAMAC, AKT3, TSC22D2, BZW1, KCNC4, AP2B1, ARG2, SIK1, YBX3, FZD9, TNFSF13B, ZBTB5, EPGN, PABIR2, NR1I2, UBR3, MAML1, U2SURP, C6orf62, MT-CO1, PIP4P1, ASH1L, COXFA4, AMOT, ARHGAP32, RPL30
